Paper: PMC8066257
Source: Rummagene, which extracts columns of genes from supplementary tables. Genes are given as human symbols even where the study used another organism, and not in the table's order.

Column: cells-10-00753.nxml--Transcription_Factor
Caption: interactions of NF-κB with numerous other transcription factors co-occupying NF-κB-bound regions, as displayed in **Table 1**  Transcription factors either binding to NF-κB in the nucleus or co-occupying the same genomic regions are listed, the PubMed identifiers (PMIDs) for the relevant papers are givenPU.1FOXM1AP1ZBTB7aE2ASTAT1IRFATF-2RPS3E2F1BCL-6KLF6
Genes (10): BCL6, E2F1, FOXM1, JUN, KLF6, RPS3, SPI1, STAT1, TCF3, TRIM63
